Source: Rummagene, which extracts columns of genes from supplementary tables. Genes are given as human symbols even where the study used another organism, and not in the table's order.

Genes (1497): AAMP AARS1 AATF ABCB7 ABCE1 ABCF1 ABT1 ACIN1 ACO2 ACSL3 ACTB ACTG1 ACTL6A ACTR10 ACTR1A ACTR2 ACTR3 ADAR AFG2A AFG2B AFG3L2 AGAP5 AGAP6 AHCTF1 AIRIM AK6 AKIRIN2 ALDOA ALG1 ALG11 ALG13 ALG14 ALG2 ALG8 ALYREF ANAPC1 ANAPC10 ANAPC11 ANAPC13 ANAPC15 ANAPC2 ANAPC4 ANAPC5 ANKLE2 ANLN AP2S1 AQR ARCN1 ARF4 ARFRP1 ARGLU1 ARHGEF7 ARIH1 ARL2 ARMC7 ARPC3 ARPC4 ASCC3 ATP1A1 ATP2A2 ATP5F1A ATP5F1B ATP5F1E ATP5MF ATP5PB ATP6AP1 ATP6V0B ATP6V0C ATP6V0D1 ATP6V0E1 ATP6V1A ATP6V1B2 ATP6V1C1 ATP6V1D ATP6V1E1 ATP6V1F ATP6V1G1 ATP6V1H ATR AURKA AURKB BANF1 BANP BARD1 BCAS2 BCCIP BCL2L1 BDP1 BIRC5 BMS1 BOP1 BORA BPTF BRAT1 BRD4 BRF1 BRF2 BRIX1 BTAF1 BTF3 BUB1 BUB1B BUB3 BUD13 BUD23 BUD31 BYSL C19orf53 CACTIN CAND1 CAP1 CAPZB CARS1 CCAR1 CCDC174 CCDC59 CCNA2 CCNB1 CCND1 CCNH CCNK CCNL1 CCT2 CCT3 CCT4 CCT5 CCT6A CCT7 CCT8 CDC123 CDC16 CDC20 CDC23 CDC26 CDC27 CDC37 CDC40 CDC42 CDC45 CDC5L CDC6 CDC7 CDC73 CDCA5 CDCA8 CDIPT CDK1 CDK12 CDK4 CDK6 CDK7 CDK9 CDT1 CEBPZ CENATAC CENPA CENPC CENPE CENPH CENPI CENPK CENPL CENPM CENPN CENPT CENPW CEP192 CFAP298 CFL1 CHAF1A CHAF1B CHCHD1 CHCHD4 CHD4 CHEK1 CHERP CHMP2A CHMP3 CHMP5 CHMP6 CHORDC1 CIAO1 CIAO2B CIAO3 CIAPIN1 CINP CIT CKAP5 CKS1B CLNS1A CLP1 CLSPN CLTC CMPK1 CMTR1 CNOT1 CNOT3 CNOT9 COASY COG1 COG3 COG8 COPA COPB1 COPB2 COPE COPG1 COPS2 COPS3 COPS4 COPS5 COPS6 COPS8 COPZ1 CPSF1 CPSF2 CPSF3 CPSF4 CPSF6 CRCP CRKL CRLS1 CRNKL1 CSE1L CSNK1A1 CSNK2B CSTF1 CSTF3 CTCF CTDP1 CTNNBL1 CTPS1 CTR9 CTU2 CUL1 CUL2 CUL3 CWC22 DAD1 DARS1 DBF4 DBR1 DCLRE1B DCTN2 DCTN3 DCTN4 DCTN5 DCTN6 DDB1 DDOST DDX10 DDX11 DDX18 DDX20 DDX21 DDX23 DDX24 DDX27 DDX39B DDX3X DDX41 DDX42 DDX46 DDX47 DDX49 DDX5 DDX51 DDX54 DDX55 DDX56 DDX59 DDX6 DENR DHDDS DHFR DHPS DHX15 DHX16 DHX33 DHX36 DHX37 DHX38 DHX8 DHX9 DIMT1 DIS3 DKC1 DMAP1 DNAAF10 DNAJA3 DNAJC17 DNAJC8 DNAJC9 DNM2 DNMT1 DNTTIP2 DONSON DPAGT1 DPH3 DR1 DRAP1 DSN1 DTL DTYMK DUT DYNC1H1 DYNC1I2 DYNLL1 DYNLRB1 EBNA1BP2 ECD ECT2 EEF1B2 EEF1G EEF2 EEF2KMT EFL1 EFR3A EFTUD2 EGFR EIF1 EIF1AD EIF1AX EIF2B1 EIF2B2 EIF2B3 EIF2B4 EIF2B5 EIF2S1 EIF2S2 EIF2S3 EIF3A EIF3B EIF3D EIF3E EIF3F EIF3G EIF3H EIF3I EIF3J EIF3M EIF4A1 EIF4A3 EIF4E EIF4G1 EIF5 EIF5A EIF5B EIF6 ELAC2 ELL ELOB ELOC ELP1 ELP3 ELP4 ELP5 ELP6 EMC3 EMC7 ENO1 ENY2 EP400 EPOP EPRS1 ERCC2 ERCC3 ERH ESF1 ESPL1 ESS2 ETF1 EWSR1 EXOC1 EXOC3 EXOSC1 EXOSC10 EXOSC2 EXOSC3 EXOSC4 EXOSC5 EXOSC6 EXOSC7 EXOSC8 EXOSC9 FAM133B FAM32A FANCM FARSA FARSB FAU FBL FBXO5 FBXW11 FCF1 FDX2 FIP1L1 FNBP4 FNTA FOSL1 FOXD4 FSAF1 FTH1 FTSJ3 FXN GABPA GAPDH GAR1 GARS1 GBF1 GEMIN2 GEMIN4 GEMIN5 GEMIN6 GEMIN7 GGPS1 GGTLC2 GINS1 GINS2 GINS3 GINS4 GMPPB GMPS GNB1L GNL2 GNL3 GNL3L GOSR2 GPKOW GPN1 GPN2 GPN3 GPS1 GPX4 GRB2 GRPEL1 GRWD1 GSPT1 GTF2A1 GTF2A2 GTF2B GTF2E1 GTF2E2 GTF2F2 GTF2H1 GTF2H3 GTF3A GTF3C1 GTF3C2 GTF3C3 GTPBP4 GUK1 H2AC12 H2AC15 H2AC16 H2AC17 H2AC20 H2AC4 H2AC6 H2AC8 H2AZ1 H2BC11 H2BC13 H2BC15 H2BC4 H2BC6 H2BC9 H3-3A HAPSTR1 HARS1 HAUS1 HAUS2 HAUS3 HAUS4 HAUS5 HAUS6 HAUS7 HAUS8 HCFC1 HEATR1 HEMK2 HGS HINFP HIRA HJURP HJV HMGA1 HMGCR HMGCS1 HNRNPC HNRNPH1 HNRNPK HNRNPL HNRNPM HNRNPU HSCB HSP90B1 HSPA5 HSPA9 HSPD1 HSPE1 HTATSF1 HUWE1 HYOU1 HYPK IARS1 IARS2 ICE1 IFITM3 IGBP1 IK ILF2 ILF3 IMP3 IMP4 INCENP INO80 INTS1 INTS10 INTS11 INTS12 INTS2 INTS3 INTS5 INTS6 INTS7 INTS8 INTS9 IPO11 IPO13 IPO7 ISCU ISG20L2 ISY1 ITGB1 KANSL1 KANSL2 KANSL3 KARS1 KAT8 KCMF1 KDM2A KIF11 KIF14 KIF18A KIF22 KIF23 KIF4A KIN KLC2 KMT5A KNL1 KPNB1 KRI1 KRR1 KRTAP4-2 KRTAP5-7 KTI12 LAMTOR2 LAMTOR3 LAMTOR4 LARS1 LAS1L LCE5A LETM1 LIN9 LONP1 LRR1 LSG1 LSM10 LSM11 LSM2 LSM3 LSM4 LSM5 LSM6 LSM7 LSM8 LTO1 LTV1 LUC7L3 LYRM4 MAD2L1 MAD2L2 MAGOH MAK16 MARS1 MARS2 MASTL MAT2A MAX MBTPS1 MBTPS2 MCL1 MCM10 MCM2 MCM3 MCM3AP MCM4 MCM5 MCM6 MCM7 MDN1 MED1 MED11 MED12 MED14 MED17 MED18 MED19 MED20 MED21 MED22 MED24 MED26 MED27 MED28 MED29 MED30 MED31 MED4 MED6 MED7 MED8 MED9 MEPCE METAP1 METAP2 METTL1 METTL16 MFAP1 MIS12 MIS18A MIS18BP1 MMS19 MMS22L MOB4 MOCS3 MPHOSPH10 MRPL10 MRPL21 MRPL34 MRPL41 MRPL45 MRPL49 MRPL55 MRPS14 MRPS21 MRPS5 MRTO4 MSTO1 MTBP MTOR MTPAP MTREX MVD MVK MYBBP1A MYC MYH9 MZT1 NAA10 NAA15 NAA20 NAA25 NAA50 NACA NAPA NARS1 NAT10 NBAS NCAPD2 NCAPD3 NCAPG NCAPG2 NCAPH NCAPH2 NCBP1 NCBP2 NCKAP1 NDC80 NDOR1 NEDD1 NEDD8 NELFA NELFB NELFCD NFS1 NFYB NFYC NGDN NHLRC2 NHP2 NIFK NIP7 NKAP NLE1 NMD3 NMT1 NOB1 NOC2L NOC3L NOC4L NOL10 NOL11 NOL12 NOL6 NOL7 NOL8 NOL9 NOLC1 NOM1 NOP10 NOP14 NOP16 NOP2 NOP53 NOP56 NOP58 NOP9 NOPCHAP1 NPAT NPLOC4 NRBP1 NRDE2 NRF1 NSA2 NSF NSL1 NSMCE1 NSMCE3 NUBP1 NUBP2 NUCLEOLIN NUDCD3 NUDT21 NUF2 NUFIP1 NUP107 NUP133 NUP155 NUP160 NUP205 NUP214 NUP43 NUP54 NUP58 NUP85 NUP88 NUP93 NUP98 NUS1 NUTF2 NUTM2A NVL NXF1 OGDH OGT OIP5 OR7A10 OR7A17 ORC1 ORC4 ORC5 ORC6 OSGEP OST4 OSTC OXA1L PA2G4 PABPC1 PABPN1 PAF1 PAFAH1B1 PAK1IP1 PAM16 PARS2 PAXBP1 PCBP1 PCBP2 PCF11 PCID2 PCNA PCNX3 PCYT1A PDAP1 PDCD11 PDCD2 PDCD5 PDCD6IP PDCD7 PDPK1 PDRG1 PELO PELP1 PES1 PFDN1 PFDN2 PFDN5 PFDN6 PFN1 PGD PGGT1B PGK1 PGS1 PHAX PHB1 PHB2 PHF5A PI4KA PIK3C3 PISD PKM PKMYT1 PKN2 PLK1 PLK4 PLRG1 PMF1 PMPCA PMPCB PNN PNO1 PNPT1 POLA1 POLA2 POLD1 POLD2 POLD3 POLE POLE2 POLR1A POLR1B POLR1C POLR1E POLR1F POLR1H POLR2B POLR2C POLR2D POLR2E POLR2F POLR2G POLR2H POLR2I POLR2K POLR2L POLR3A POLR3B POLR3C POLR3E POLR3F POLR3H POLR3K POMP POP1 POP4 POP5 POP7 POTEG PPA1 PPAN PPAT PPIA PPIE PPIL1 PPIL2 PPIL4 PPP1CA PPP1CB PPP1R10 PPP1R11 PPP1R12A PPP1R15B PPP1R2 PPP1R7 PPP1R8 PPP2CA PPP2R1A PPP4C PPWD1 PRC1 PREB PRELID1 PRELID3B PRIM1 PRMT1 PRMT5 PRP4K PRPF18 PRPF19 PRPF3 PRPF31 PRPF38A PRPF38B PRPF4 PRPF40A PRPF6 PRPF8 PRR13 PSMA1 PSMA2 PSMA3 PSMA4 PSMA5 PSMA6 PSMA7 PSMB1 PSMB2 PSMB3 PSMB4 PSMB5 PSMB6 PSMB7 PSMC1 PSMC2 PSMC3 PSMC4 PSMC5 PSMC6 PSMD1 PSMD11 PSMD12 PSMD13 PSMD14 PSMD2 PSMD3 PSMD4 PSMD6 PSMD7 PSMD8 PSMG1 PSMG2 PSMG3 PSMG4 PTCD3 PTPA PTPMT1 PTPN11 PTPN23 PUF60 PWP1 PWP2 PYROXD1 QARS1 RAB10 RAB1B RAB6A RAB7A RABGGTA RABGGTB RAC1 RACGAP1 RACK1 RAD1 RAD17 RAD21 RAD51 RAD51C RAD9A RAE1 RAN RANGAP1 RARS1 RBBP4 RBBP5 RBBP6 RBBP8 RBM10 RBM14 RBM17 RBM19 RBM22 RBM25 RBM28 RBM39 RBM42 RBM48 RBM8A RBMX RBMX2 RBMXL1 RBX1 RCC1 RCL1 RELA RFC2 RFC3 RFC4 RFC5 RFT1 RHOQ RIC1 RINT1 RIOK1 RIOK2 RMI1 RMP24 RMP64 RNF113A RNF168 RNF20 RNF4 RNGTT RNMT RNPC3 RNPS1 ROMO1 RPA1 RPA2 RPA3 RPAIN RPAP1 RPAP2 RPAP3 RPF1 RPF2 RPL10 RPL10A RPL11 RPL12 RPL13 RPL14 RPL17 RPL18 RPL18A RPL19 RPL22 RPL23 RPL24 RPL26 RPL26L1 RPL27 RPL27A RPL28 RPL3 RPL30 RPL31 RPL32 RPL35 RPL36 RPL36AL RPL37 RPL37A RPL38 RPL39 RPL4 RPL5 RPL7 RPL7A RPL8 RPL9 RPLP0 RPLP1 RPLP2 RPN1 RPN2 RPP14 RPP21 RPP30 RPP38 RPP40 RPRD1B RPRD2 RPS11 RPS12 RPS13 RPS14 RPS15 RPS15A RPS16 RPS17 RPS18 RPS19 RPS20 RPS21 RPS23 RPS24 RPS25 RPS27A RPS28 RPS29 RPS3 RPS3A RPS4X RPS5 RPS6 RPS7 RPS8 RPS9 RPTOR RRAGA RRM1 RRM2 RRP1 RRP12 RRP15 RRP7A RRP9 RRS1 RSL1D1 RSL24D1 RTCB RTF1 RTF2 RUVBL1 RUVBL2 SACM1L SAE1 SAP18 SAP30BP SARS1 SARS2 SART1 SART3 SASS6 SBDS SBNO1 SCAP SCD SCFD1 SDAD1 SDE2 SDHC SEC13 SEC61A1 SEC61G SEH1L SEM1 SENP6 SERBP1 SETD1A SF1 SF3A1 SF3A2 SF3A3 SF3B1 SF3B2 SF3B3 SF3B4 SF3B5 SF3B6 SFPQ SFSWAP SGO1 SHQ1 SIN3A SKA1 SKA2 SKA3 SKIC8 SKP1 SLBP SLC35B1 SLC39A7 SLC7A6OS SLU7 SMARCB1 SMC1A SMC2 SMC3 SMC4 SMC5 SMC6 SMG5 SMG6 SMNDC1 SMU1 SNAP23 SNAPC1 SNAPC2 SNAPC3 SNAPC4 SNAPC5 SNF8 SNRNP200 SNRNP25 SNRNP27 SNRNP35 SNRNP40 SNRNP70 SNRPA SNRPA1 SNRPB SNRPB2 SNRPC SNRPD1 SNRPD2 SNRPE SNRPF SNRPG SNU13 SNUPN SNW1 SOCS3 SOD1 SON SPAG5 SPATA31A6 SPC24 SPC25 SPCS2 SPCS3 SPDL1 SPDYE1 SPNS1 SPOUT1 SPRTN SRBD1 SRCAP SRFBP1 SRP14 SRP19 SRP54 SRP68 SRP72 SRP9 SRPRA SRPRB SRRM1 SRRM2 SRRT SRSF1 SRSF11 SRSF2 SRSF3 SRSF7 SS18L2 SSB SSRP1 SSU72 STAG2 STIL STRAP STX18 STX5 SUDS3 SUGP1 SUGT1 SUPT16H SUPT5H SUPT6H SUPV3L1 SURF6 SYF2 SYMPK SYS1 TADA2A TAF1 TAF10 TAF12 TAF1A TAF1B TAF1C TAF1D TAF2 TAF6 TAF7 TAF8 TAMM41 TANGO6 TARDBP TARS1 TBCA TBCB TBCC TBCD TBCE TBL3 TBP TCOF1 TCP1 TELO2 TEN1 TENT4B TERF2 TEX10 TFIP11 TFRC TGS1 THAP1 THG1L THOC1 THOC2 THOC3 THOC5 THOC7 TICRR TIMELESS TIMM10 TIMM13 TIMM23 TIMM29 TIMM44 TINF2 TIPARP TIPIN TM2D2 TMA16 TMED10 TMED2 TMEM183A TMEM258 TMSB10 TNPO1 TNPO3 TOMM20 TOMM22 TOMM40 TONSL TOP1 TOP2A TOP3A TOPBP1 TP53RK TP63 TPI1 TPR TPRKB TPT1 TPX2 TRAF2 TRAPPC1 TRAPPC11 TRAPPC3 TRAPPC4 TRAPPC5 TRAPPC8 TRIAP1 TRMT112 TRMT5 TRNT1 TRPM7 TRRAP TSEN2 TSEN34 TSEN54 TSG101 TSLIG1 TSR1 TSR2 TTC1 TTC27 TTC4 TTF1 TTF2 TTI1 TTI2 TTK TUBA1B TUBA1C TUBA3D TUBB TUBG1 TUBGCP2 TUBGCP3 TUBGCP4 TUBGCP5 TUBGCP6 TUT1 TXN TXNL4A TXNL4B TYMS U2AF1 U2AF2 U2SURP UBA1 UBA2 UBA3 UBA5 UBA52 UBAP1 UBE2C UBE2D3 UBE2H UBE2I UBE2L3 UBE2M UBE2N UBL5 UBQLN4 UBR4 UBTF UFD1 UFM1 UPF1 UPF2 URB1 URB2 URI1 URM1 USP10 USP36 USP37 USP39 USP5 USP7 USP8 USPL1 UTP11 UTP15 UTP18 UTP20 UTP23 UTP25 UTP4 UTP6 UXT VARS1 VBP1 VCP VDAC1 VEZT VHL VIRMA VMA12 VMA22 VMP1 VPS13D VPS18 VPS25 VPS28 VPS33A VPS37A VPS41 VPS4B VPS51 VPS52 WARS1 WASHC2C WBP11 WDHD1 WDR1 WDR12 WDR18 WDR24 WDR25 WDR26 WDR3 WDR33 WDR43 WDR46 WDR5 WDR55 WDR7 WDR74 WDR75 WDR77 WDR82 WEE1 WNK1 WTAP XAB2 XPO1 XPO5 XPOT XRCC3 XRCC5 XRCC6 XRN1 XRN2 YAE1 YARS1 YARS2 YBX1 YEATS4 YJU2 YJU2B YKT6 YPEL5 YRDC YY1 ZBTB11 ZBTB35 ZC3H13 ZC3H8 ZCCHC9 ZCRB1 ZFP36L1 ZMAT2 ZMAT5 ZNF207 ZNF236 ZNF335 ZNF407 ZNF492 ZNF574 ZNF593 ZNF830 ZNG1B ZNHIT2 ZNHIT3 ZNHIT6 ZNRD2 ZPR1 ZRSR2
Column: 41698_2026_1509_MOESM9_ESM.xlsx-Essential_in_all_or_all_but_1-Table_S8_List_of_genes_that_are_essential_in_all_or_all_but_one_members_of_the_subtype_Related_to_Figure_4

Genes (1446): AAMP AARS1 AATF ABCB7 ABCE1 ABCF1 ABT1 ACACA ACIN1 ACTB ACTG1 ACTL6A ACTR10 ACTR1A ACTR2 ACTR3 ACTR6 ADAR AFG2A AFG2B AFG3L2 AGAP5 AGAP6 AHCTF1 AIRIM AK6 AKIRIN2 ALDOA ALG1 ALG11 ALG13 ALG14 ALG2 ALYREF ANAPC1 ANAPC10 ANAPC11 ANAPC2 ANAPC4 ANAPC5 ANKLE2 ANLN AQR ARCN1 ARFRP1 ARGLU1 ARIH1 ARL2 ARMC7 ARPC3 ARPC4 ATL2 ATP1A1 ATP2A2 ATP5F1B ATP5F1D ATP5F1E ATP5MF ATP6AP1 ATP6AP2 ATP6V0B ATP6V0C ATP6V0D1 ATP6V1A ATP6V1B2 ATP6V1C1 ATP6V1D ATP6V1E1 ATP6V1F ATP6V1G1 ATP6V1H ATR AURKA AURKB BANF1 BANP BARD1 BCAS2 BCCIP BCL2L1 BCLAF1 BDP1 BIRC5 BMS1 BNIP1 BOP1 BRD4 BRF1 BRF2 BRIX1 BTF3 BUB1 BUB1B BUB3 BUD13 BUD23 BUD31 BYSL C19orf53 CACTIN CAP1 CAPZB CARS1 CASC3 CCAR1 CCDC174 CCDC59 CCNA2 CCNB1 CCNC CCND1 CCNH CCNK CCT2 CCT3 CCT4 CCT5 CCT6A CCT7 CCT8 CDAN1 CDC123 CDC16 CDC20 CDC23 CDC27 CDC37 CDC40 CDC42 CDC45 CDC5L CDC6 CDC7 CDC73 CDCA5 CDCA8 CDIPT CDK1 CDK12 CDK4 CDK6 CDK7 CDK9 CDT1 CEBPZ CENATAC CENPA CENPC CENPE CENPH CENPI CENPK CENPL CENPM CENPN CENPW CEP192 CEPT1 CFAP20 CFAP298 CFL1 CHAF1A CHAF1B CHCHD1 CHCHD4 CHD4 CHEK1 CHERP CHMP2A CHMP3 CHMP6 CHORDC1 CIAO1 CIAO2B CIAO3 CIAPIN1 CINP CKAP5 CLNS1A CLP1 CLSPN CLTC CMPK1 CMTR1 CNOT1 CNOT3 CNOT9 COG3 COG8 COPA COPB1 COPB2 COPE COPG1 COPS2 COPS3 COPS4 COPS5 COPS6 COPS8 COPZ1 CPSF1 CPSF2 CPSF3 CPSF4 CPSF6 CRCP CRKL CRNKL1 CSE1L CSNK1A1 CSNK2B CSTF3 CTCF CTDP1 CTNNBL1 CTPS1 CTR9 CTU2 CUL1 CUL3 CWC22 DAD1 DAP3 DARS1 DBF4 DBR1 DCTN2 DCTN3 DCTN4 DCTN5 DCTN6 DDB1 DDOST DDX10 DDX18 DDX20 DDX21 DDX23 DDX24 DDX27 DDX39B DDX3X DDX41 DDX42 DDX46 DDX47 DDX49 DDX5 DDX51 DDX52 DDX54 DDX55 DDX56 DDX59 DDX6 DENR DGCR8 DHDDS DHFR DHPS DHX15 DHX16 DHX33 DHX36 DHX37 DHX38 DHX8 DHX9 DIMT1 DIS3 DKC1 DMAP1 DNAAF10 DNAJA3 DNAJC11 DNAJC17 DNAJC8 DNAJC9 DNM1L DNM2 DNMT1 DNTTIP2 DONSON DPAGT1 DPF2 DPH3 DR1 DSN1 DTL DTYMK DUT DYNC1H1 DYNC1I2 DYNLL1 DYNLRB1 EBNA1BP2 ECD ECT2 EEF1B2 EEF1G EEF2 EFL1 EFR3A EFTUD2 EGFR EIF1 EIF1AD EIF1AX EIF2B1 EIF2B2 EIF2B3 EIF2B4 EIF2B5 EIF2S1 EIF2S2 EIF2S3 EIF3A EIF3B EIF3D EIF3E EIF3F EIF3G EIF3H EIF3I EIF3M EIF4A1 EIF4A3 EIF4E EIF4G1 EIF5 EIF5A EIF5B EIF6 ELAC2 ELL ELOB ELOC ELP1 ELP2 ELP3 ELP4 ELP5 ELP6 ENO1 ENY2 EP400 EPOP EPRS1 ERBB2 ERBB3 ERCC2 ERCC3 ERH ERVW-1 ESF1 ESPL1 ESS2 ETF1 EWSR1 EXOC1 EXOC3 EXOSC1 EXOSC10 EXOSC2 EXOSC3 EXOSC4 EXOSC5 EXOSC6 EXOSC7 EXOSC8 EXOSC9 FAF2 FAM133B FAM32A FARSA FARSB FAU FBL FBXO5 FCF1 FDX2 FIP1L1 FLII FNTA FNTB FOSL1 FOXD4 FSAF1 FTH1 FTSJ3 FXN GABPA GAPDH GAR1 GARS1 GBF1 GEMIN2 GEMIN5 GEMIN6 GEMIN7 GEMIN8 GFER GGPS1 GGTLC2 GINS1 GINS2 GINS3 GINS4 GMPPB GNL2 GNL3 GNL3L GOLGA8N GOSR2 GPKOW GPN1 GPN2 GPN3 GPS1 GRB2 GRPEL1 GRWD1 GSPT1 GTF2A2 GTF2B GTF2E1 GTF2E2 GTF2F2 GTF2H1 GTF2H3 GTF2H4 GTF3A GTF3C1 GTF3C2 GTF3C3 GTF3C4 GTF3C5 GTPBP4 GUK1 H2AC12 H2AC15 H2AC16 H2AC17 H2AC20 H2AC6 H2AZ1 H2BC11 H2BC13 H2BC15 H2BC4 H2BC5 H2BC6 H2BC9 H3-3A HARS1 HAUS1 HAUS2 HAUS3 HAUS4 HAUS5 HAUS6 HAUS7 HAUS8 HCFC1 HDAC3 HEATR1 HGS HINFP HJURP HMGA1 HMGCR HMGCS1 HMGN2 HNRNPC HNRNPH1 HNRNPK HNRNPL HNRNPM HNRNPU HSCB HSD17B10 HSPA5 HSPA9 HSPD1 HSPE1 HUWE1 HYOU1 HYPK IARS1 IARS2 ICE1 IFITM3 IGBP1 IK ILF2 ILF3 IMP3 IMP4 INCENP INO80 INTS1 INTS11 INTS12 INTS2 INTS3 INTS5 INTS6 INTS7 INTS8 INTS9 IPO11 IPO13 IPO7 IPO9 ISCA2 ISCU ISG20L2 ISY1 JMJD6 KANSL1 KANSL2 KANSL3 KARS1 KAT5 KAT8 KATNB1 KCMF1 KDM2A KDM8 KIF11 KIF18A KIF23 KIF4A KIN KLC2 KMT5A KNL1 KPNB1 KRI1 KRR1 KRTAP4-2 KRTAP5-7 KTI12 LAMTOR2 LAMTOR3 LARS1 LAS1L LETM1 LIN9 LONP1 LRR1 LSG1 LSM10 LSM11 LSM2 LSM3 LSM4 LSM5 LSM6 LSM7 LSM8 LTO1 LTV1 LUC7L3 LYRM4 MAD2L1 MAD2L1BP MAD2L2 MAGOH MAK16 MARK2 MARS1 MARS2 MASTL MAT2A MAU2 MAX MBTPS1 MBTPS2 MCL1 MCM10 MCM2 MCM3 MCM3AP MCM4 MCM5 MCM6 MCM7 MDN1 MED11 MED12 MED14 MED17 MED18 MED20 MED21 MED22 MED26 MED27 MED28 MED29 MED30 MED31 MED4 MED6 MED7 MED8 MED9 MEPCE METAP1 METTL1 METTL14 METTL16 MFAP1 MFN2 MIS12 MIS18BP1 MMS19 MMS22L MOB4 MOCS3 MPHOSPH10 MRGBP MRPL10 MRPL21 MRPL34 MRPL35 MRPL4 MRPL41 MRPL43 MRPL45 MRPL49 MRPL53 MRPL55 MRPL57 MRPS11 MRPS12 MRPS14 MRPS18A MRPS21 MRPS34 MRPS5 MRTO4 MSTO1 MT2A MTBP MTOR MTPAP MTREX MVK MYC MYH9 MZT1 NAA10 NAA15 NAA20 NAA25 NAA50 NACA NAE1 NAPA NAPG NARS1 NAT10 NBAS NCAPD2 NCAPG NCAPH NCBP1 NCBP2 NDC80 NEDD1 NEDD8 NELFA NELFB NELFCD NFS1 NFYB NFYC NGDN NHP2 NIFK NIP7 NIPBL NKAP NLE1 NMD3 NMT1 NOB1 NOC2L NOC3L NOC4L NOL10 NOL11 NOL12 NOL6 NOL7 NOL8 NOL9 NOM1 NOP10 NOP14 NOP16 NOP2 NOP53 NOP56 NOP58 NOP9 NOPCHAP1 NPAT NPLOC4 NR2C2AP NRBP1 NRDC NRDE2 NRF1 NSA2 NSF NSL1 NSMCE1 NSMCE3 NUBP1 NUBP2 NUCLEOLIN NUDCD3 NUDT21 NUF2 NUFIP1 NUMA1 NUP107 NUP133 NUP155 NUP160 NUP205 NUP214 NUP35 NUP43 NUP54 NUP58 NUP62 NUP85 NUP88 NUP93 NUP98 NUS1 NUTF2 NVL NXF1 OGT OIP5 OR1D2 OR7A10 ORC1 ORC4 ORC5 ORC6 OSGEP OST4 PABPC1 PABPN1 PAF1 PAFAH1B1 PAK1IP1 PAM16 PAXBP1 PCBP1 PCBP2 PCF11 PCID2 PCNA PCNX3 PCYT1A PDAP1 PDCD11 PDCD2 PDCD7 PDPK1 PDRG1 PELO PELP1 PES1 PFDN1 PFDN2 PFDN5 PFDN6 PFN1 PGK1 PHAX PHB1 PHB2 PHF5A PIP5K1A PISD PKM PKMYT1 PLK1 PLK4 PLRG1 PMF1 PMPCA PMPCB PMVK PNN PNO1 PNPT1 POLA1 POLA2 POLD1 POLD2 POLD3 POLE POLE2 POLR1A POLR1B POLR1C POLR1F POLR1H POLR2B POLR2C POLR2D POLR2E POLR2F POLR2G POLR2H POLR2I POLR2K POLR2L POLR3A POLR3B POLR3C POLR3D POLR3E POLR3F POLR3H POLR3K POMP POP1 POP4 POP5 POP7 PPA1 PPAN PPIA PPIE PPIL1 PPIL2 PPIL4 PPP1CA PPP1CB PPP1R10 PPP1R11 PPP1R12A PPP1R15B PPP1R7 PPP1R8 PPP2CA PPP2R1A PPP4C PPWD1 PRC1 PREB PRELID1 PRELID3B PRIM1 PRKRIP1 PRMT1 PRMT5 PRP4K PRPF18 PRPF19 PRPF3 PRPF31 PRPF38A PRPF38B PRPF4 PRPF40A PRPF6 PRPF8 PSMA1 PSMA2 PSMA3 PSMA4 PSMA5 PSMA6 PSMA7 PSMB1 PSMB2 PSMB3 PSMB4 PSMB5 PSMB6 PSMB7 PSMC1 PSMC2 PSMC3 PSMC4 PSMC5 PSMC6 PSMD1 PSMD11 PSMD12 PSMD13 PSMD14 PSMD2 PSMD3 PSMD4 PSMD6 PSMD7 PSMD8 PSMG1 PSMG3 PSMG4 PTCD3 PTPN11 PTPN23 PUF60 PWP1 PWP2 PYROXD1 QARS1 RAB1B RAB6A RAB7A RABGGTA RABGGTB RAC1 RACGAP1 RACK1 RAD1 RAD17 RAD21 RAD51 RAD51C RAD9A RAE1 RAN RANGAP1 RARS1 RBBP4 RBBP5 RBBP6 RBBP8 RBM14 RBM17 RBM19 RBM22 RBM25 RBM28 RBM39 RBM48 RBM8A RBMX RBX1 RCC1 RCL1 RFC2 RFC3 RFC4 RFC5 RFT1 RHEB RHOQ RINT1 RIOK1 RIOK2 RMP64 RNF113A RNF20 RNF4 RNF8 RNGTT RNMT RNPC3 RNPS1 ROMO1 RPA1 RPA2 RPA3 RPAIN RPAP1 RPAP2 RPAP3 RPF1 RPF2 RPL10 RPL10A RPL11 RPL12 RPL13 RPL14 RPL17 RPL18 RPL18A RPL19 RPL22 RPL23 RPL24 RPL26 RPL27 RPL27A RPL28 RPL3 RPL30 RPL31 RPL32 RPL35 RPL36 RPL36AL RPL37 RPL37A RPL38 RPL4 RPL5 RPL7 RPL7A RPL8 RPL9 RPLP0 RPLP1 RPLP2 RPN1 RPN2 RPP14 RPP21 RPP30 RPP38 RPP40 RPS11 RPS12 RPS13 RPS14 RPS15 RPS15A RPS16 RPS17 RPS18 RPS19 RPS20 RPS21 RPS23 RPS24 RPS25 RPS27A RPS28 RPS29 RPS3 RPS3A RPS4X RPS5 RPS6 RPS7 RPS8 RPS9 RPTOR RRAGC RRM1 RRM2 RRP1 RRP12 RRP15 RRP7A RRP9 RRS1 RSL1D1 RSL24D1 RTF1 RTF2 RUVBL1 RUVBL2 SACM1L SAE1 SAP18 SAP30BP SARS1 SARS2 SART1 SART3 SASS6 SBDS SBNO1 SCAP SCD SCFD1 SCYL1 SDAD1 SDE2 SDHC SEC13 SEC61A1 SEC61G SEC63 SEH1L SEM1 SENP6 SETD1A SETDB1 SF1 SF3A1 SF3A2 SF3A3 SF3B1 SF3B2 SF3B3 SF3B4 SF3B5 SF3B6 SFPQ SFSWAP SGO1 SHQ1 SIN3A SKA2 SKA3 SKIC8 SKP1 SLBP SLC35B1 SLC39A7 SLC7A6OS SLU7 SMARCB1 SMARCE1 SMC1A SMC2 SMC3 SMC4 SMC5 SMC6 SMG5 SMG6 SMG7 SMNDC1 SMU1 SNAP23 SNAPC1 SNAPC2 SNAPC3 SNAPC4 SNAPC5 SNF8 SNIP1 SNRNP200 SNRNP25 SNRNP27 SNRNP35 SNRNP40 SNRNP70 SNRPA SNRPA1 SNRPB SNRPB2 SNRPC SNRPD1 SNRPD2 SNRPE SNRPF SNRPG SNU13 SNUPN SNW1 SOD1 SOD2 SON SPAG5 SPATA31A6 SPC24 SPC25 SPCS2 SPCS3 SPDL1 SPDYE1 SPNS1 SPOUT1 SPRTN SPTLC1 SRBD1 SRCAP SRFBP1 SRP14 SRP19 SRP54 SRP68 SRP72 SRP9 SRPRA SRPRB SRRM1 SRRT SRSF1 SRSF11 SRSF2 SRSF3 SRSF7 SS18L2 SSB SSRP1 SSU72 STIL STRAP STX18 STX4 STX5 SUDS3 SUGP1 SUGT1 SUPT16H SUPT4H1 SUPT5H SUPT6H SUPV3L1 SURF6 SYF2 SYMPK SYS1 TAF1 TAF10 TAF12 TAF1A TAF1B TAF1C TAF1D TAF2 TAF5 TAF6 TAF7 TAF8 TAMM41 TANGO6 TARDBP TARS1 TBCA TBCB TBCC TBCD TBCE TBL3 TBP TCOF1 TCP1 TERF2 TEX10 TFAM TFIP11 TGS1 THAP1 THG1L THOC1 THOC2 THOC3 THOC5 THOC7 TICRR TIMCC TIMELESS TIMM10 TIMM13 TIMM22 TIMM23 TIMM29 TIMM44 TIMM9 TINF2 TIPARP TIPIN TLK2 TMA16 TMEM258 TNPO1 TNPO3 TOE1 TOMM20 TOMM22 TOMM40 TONSL TOP1 TOP2A TOP3A TOPBP1 TP53RK TPI1 TPR TPRKB TPT1 TPX2 TRAF2 TRAPPC1 TRAPPC11 TRAPPC3 TRAPPC4 TRAPPC5 TRAPPC8 TRIAP1 TRIM28 TRMT112 TRMT5 TRNT1 TRRAP TSEN54 TSG101 TSLIG1 TSR1 TSR2 TTC1 TTC27 TTC4 TTF1 TTF2 TTI1 TTI2 TTK TUBA1B TUBA1C TUBA3D TUBB TUBB4B TUBG1 TUBGCP2 TUBGCP3 TUBGCP4 TUBGCP5 TUBGCP6 TUT1 TXN TXNL4A TXNL4B TXNRD1 U2AF1 U2AF2 U2SURP UBA1 UBA2 UBA3 UBA5 UBA52 UBAP1 UBE2C UBE2D3 UBE2I UBE2L3 UBE2M UBE2N UBL5 UBQLN4 UBR4 UBR5 UBTF UFD1 UPF1 UPF2 URB1 URB2 URI1 URM1 USE1 USP10 USP36 USP37 USP39 USP5 USP8 USPL1 UTP11 UTP15 UTP18 UTP20 UTP23 UTP25 UTP4 UTP6 UXT VARS1 VBP1 VCP VDAC1 VEZT VHL VIRMA VMA12 VMA22 VMP1 VPS13D VPS18 VPS25 VPS28 VPS35 VPS37A VPS51 VPS52 VPS54 VRK1 WARS1 WBP11 WDHD1 WDR1 WDR12 WDR18 WDR25 WDR3 WDR33 WDR43 WDR46 WDR5 WDR55 WDR7 WDR74 WDR75 WDR77 WDR82 WEE1 WTAP XAB2 XPO1 XPO5 XPOT XRCC5 XRCC6 XRN1 XRN2 YAE1 YARS1 YARS2 YBX1 YEATS4 YJU2 YJU2B YKT6 YTHDC1 YY1 ZBTB11 ZBTB17 ZBTB35 ZC3H8 ZCCHC9 ZMAT2 ZMAT5 ZNF207 ZNF407 ZNF492 ZNF830 ZNG1B ZNHIT2 ZNHIT3 ZNHIT6 ZPR1 ZRSR2
Column: 41698_2026_1509_MOESM9_ESM.xlsx-Essential_in_all_or_all_but_1-Unnamed_1

Genes (1469): AAMP AARS1 AATF ABCB7 ABCE1 ABCF1 ABT1 ACACA ACIN1 ACTB ACTG1 ACTL6A ACTR10 ACTR1A ACTR2 ACTR3 ADAR AFG2A AFG2B AFG3L2 AHCTF1 AIRIM AK6 AKIRIN2 ALDOA ALG1 ALG11 ALG13 ALG14 ALG2 ALG8 ALYREF AMD1 ANAPC1 ANAPC10 ANAPC11 ANAPC13 ANAPC2 ANAPC4 ANAPC5 ANKLE2 ANLN AP2M1 AP2S1 AQR ARCN1 ARF4 ARFRP1 ARGLU1 ARHGEF7 ARIH1 ARL2 ARMC7 ARPC3 ARPC4 ATL2 ATP1A1 ATP2A2 ATP5F1B ATP5F1E ATP5MF ATP6V0B ATP6V0C ATP6V0D1 ATP6V1A ATP6V1B2 ATP6V1C1 ATP6V1D ATP6V1E1 ATP6V1F ATP6V1G1 ATP6V1H ATR ATRIP ATXN10 AURKA AURKB BANF1 BANP BARD1 BCAS2 BCL2L1 BCLAF1 BDP1 BIRC5 BMS1 BNIP1 BOP1 BORA BPTF BRAT1 BRD4 BRF1 BRF2 BRIX1 BTF3 BUB1 BUB1B BUB3 BUD13 BUD23 BUD31 BYSL C19orf53 CACTIN CAPZB CARS1 CCAR1 CCDC174 CCDC59 CCDC86 CCNA2 CCNB1 CCND1 CCNH CCNK CCT2 CCT3 CCT4 CCT5 CCT6A CCT7 CCT8 CDC123 CDC16 CDC20 CDC23 CDC26 CDC27 CDC37 CDC40 CDC42 CDC45 CDC5L CDC6 CDC7 CDC73 CDCA5 CDCA8 CDK1 CDK12 CDK6 CDK7 CDK9 CDT1 CEBPZ CENATAC CENPA CENPC CENPE CENPH CENPI CENPK CENPL CENPM CENPN CENPW CEP192 CEPT1 CFAP298 CFLAR CHAF1A CHAF1B CHCHD4 CHD4 CHEK1 CHERP CHMP2A CHMP3 CHMP4B CHMP5 CHMP6 CHMP7 CIAO1 CIAO2B CIAO3 CIAPIN1 CINP CIT CKAP5 CKS1B CLNS1A CLP1 CLSPN CLTC CMPK1 CMTR1 CNOT1 CNOT3 CNOT9 COG2 COG3 COPA COPB1 COPB2 COPE COPG1 COPS2 COPS3 COPS4 COPS5 COPS6 COPS8 COPZ1 COX17 COX6A1 COX7B CPSF1 CPSF2 CPSF3 CPSF4 CPSF6 CRCP CRIPTO CRKL CRNKL1 CS CSE1L CSNK1A1 CSTF1 CSTF3 CTCF CTDNEP1 CTDP1 CTNNBL1 CTR9 CTU2 CUL1 CUL3 CWC22 CYCS DAD1 DARS1 DBF4 DBR1 DCLRE1B DCTN2 DCTN3 DCTN4 DCTN5 DCTN6 DDB1 DDOST DDX10 DDX11 DDX18 DDX20 DDX21 DDX23 DDX24 DDX27 DDX39B DDX41 DDX42 DDX46 DDX47 DDX49 DDX51 DDX52 DDX54 DDX55 DDX56 DDX59 DDX6 DENR DGCR8 DHDDS DHFR DHPS DHX15 DHX16 DHX33 DHX36 DHX37 DHX38 DHX8 DHX9 DIMT1 DIS3 DKC1 DMAP1 DNAAF10 DNAJA3 DNAJC17 DNAJC8 DNAJC9 DNM2 DNMT1 DNTTIP2 DONSON DPAGT1 DPH3 DPM2 DR1 DSN1 DTL DTYMK DUT DYNC1H1 DYNC1I2 DYNLRB1 EAPP EBNA1BP2 ECD ECT2 EEF1B2 EEF1G EEF2 EEF2KMT EFL1 EFR3A EFTUD2 EGFR EIF1 EIF1AD EIF1AX EIF2B1 EIF2B2 EIF2B3 EIF2B4 EIF2B5 EIF2S1 EIF2S2 EIF2S3 EIF3A EIF3B EIF3D EIF3E EIF3F EIF3G EIF3H EIF3I EIF3M EIF4A1 EIF4A3 EIF4E EIF4G1 EIF5 EIF5A EIF5AL1 EIF5B EIF6 ELAC2 ELL ELOB ELOC ELP1 ELP2 ELP3 ELP4 ELP5 ELP6 EMC3 EMC7 ENO1 ENY2 EP400 EPOP EPRS1 ERCC2 ERCC3 ERH ERVW-1 ESF1 ESPL1 ESS2 ETF1 EWSR1 EXOC1 EXOSC1 EXOSC10 EXOSC2 EXOSC3 EXOSC4 EXOSC6 EXOSC7 EXOSC8 EXOSC9 FAM133B FAM32A FARSA FARSB FAU FBL FBXO5 FCF1 FDX2 FEN1 FIP1L1 FIS1 FNTA FNTB FOSL1 FOXD4 FSAF1 FTH1 FTSJ3 FXN GABPA GABPB1 GAK GAPDH GAR1 GARS1 GBF1 GEMIN2 GEMIN4 GEMIN5 GEMIN6 GEMIN7 GEMIN8 GFPT1 GGPS1 GGTLC2 GINS1 GINS2 GINS3 GINS4 GLE1 GMNN GMPPB GMPS GNB1L GNL2 GNL3 GNL3L GOLGA6L6 GOSR2 GPI GPKOW GPN1 GPN2 GPN3 GPS1 GPX4 GRB2 GRPEL1 GRWD1 GSPT1 GTF2A1 GTF2A2 GTF2B GTF2E1 GTF2E2 GTF2F2 GTF2H1 GTF2H3 GTF2H4 GTF3A GTF3C1 GTF3C2 GTF3C3 GTF3C5 GTPBP4 GUK1 H2AC12 H2AC15 H2AC16 H2AC17 H2AC20 H2AC4 H2AC6 H2AX H2AZ1 H2BC11 H2BC13 H2BC15 H2BC21 H2BC4 H2BC5 H2BC6 H2BC9 H3-3A H3C8 HARS1 HAUS1 HAUS2 HAUS3 HAUS4 HAUS5 HAUS6 HAUS7 HAUS8 HCFC1 HDAC3 HEATR1 HGS HINFP HIRA HJURP HMGA1 HMGCR HMGCS1 HNRNPC HNRNPH1 HNRNPK HNRNPL HNRNPM HNRNPU HSCB HSPA5 HSPA8 HSPA9 HSPD1 HSPE1 HTATSF1 HUWE1 HYOU1 HYPK IARS1 IARS2 ICE2 IFITM3 IGBP1 IK ILF2 ILF3 IMP3 IMP4 INCENP INO80 INTS1 INTS11 INTS12 INTS2 INTS3 INTS5 INTS6 INTS7 INTS8 INTS9 IPO11 IPO13 IPO7 ISCU ISG20L2 ISY1 KANSL1 KANSL2 KANSL3 KARS1 KAT5 KAT8 KCMF1 KIF11 KIF14 KIF18A KIF18B KIF20A KIF22 KIF23 KIF4A KIN KLF5 KMT5A KNL1 KPNB1 KRI1 KRR1 KRTAP4-2 KRTAP5-7 KTI12 LAMTOR2 LAMTOR3 LAMTOR4 LARS1 LAS1L LETM1 LIN9 LONP1 LRR1 LSG1 LSM2 LSM3 LSM4 LSM5 LSM6 LSM7 LSM8 LTO1 LTV1 LUC7L3 LYRM4 MAD2L1 MAD2L1BP MAD2L2 MAGOH MAK16 MARK2 MARS1 MARS2 MASTL MAT2A MAX MBTPS1 MBTPS2 MCL1 MCM10 MCM2 MCM3 MCM3AP MCM4 MCM5 MCM6 MCM7 MCRS1 MDN1 MED11 MED12 MED14 MED17 MED18 MED20 MED21 MED22 MED26 MED27 MED28 MED29 MED30 MED31 MED4 MED6 MED7 MED8 MED9 MEPCE METAP1 METAP2 METTL14 METTL15 METTL16 METTL3 MFAP1 MFN2 MIS12 MIS18BP1 MMS19 MMS22L MOB4 MOCS3 MPHOSPH10 MRPL34 MRPL45 MRPL49 MRPS21 MRPS28 MRPS5 MRTO4 MSTO1 MT2A MTBP MTOR MTPAP MTREX MVK MYBBP1A MYBL2 MYC MYH9 MZT1 NAA10 NAA15 NAA20 NAA25 NAA50 NACA NAE1 NAF1 NAPA NAPG NARS1 NASP NAT10 NBAS NCAPD2 NCAPD3 NCAPG NCAPG2 NCAPH NCAPH2 NCBP1 NCBP2 NCOA4 NDC80 NDOR1 NDUFAB1 NDUFB3 NEDD1 NEDD8 NELFA NELFB NELFCD NFS1 NFYB NFYC NGDN NHP2 NIFK NIP7 NKAP NLE1 NMD3 NMT1 NOB1 NOC2L NOC3L NOC4L NOL10 NOL11 NOL12 NOL6 NOL7 NOL8 NOL9 NOM1 NOP10 NOP14 NOP16 NOP2 NOP56 NOP58 NOP9 NPAT NPLOC4 NRBP1 NRDE2 NRF1 NSA2 NSF NSL1 NSMCE2 NSMCE3 NSMCE4A NUBP1 NUBP2 NUCLEOLIN NUDC NUDCD3 NUDT21 NUF2 NUFIP1 NUMA1 NUP107 NUP133 NUP153 NUP155 NUP160 NUP205 NUP214 NUP35 NUP43 NUP54 NUP58 NUP62 NUP85 NUP88 NUP93 NUP98 NUS1 NUTF2 NVL NXF1 OGT OIP5 OR4K1 OR7A10 ORC1 ORC6 OSGEP OST4 OSTC OXA1L PABPC1 PABPN1 PAF1 PAFAH1B1 PAICS PAK1IP1 PAM16 PAXBP1 PCBP1 PCBP2 PCF11 PCID2 PCNA PCNX3 PCYT1A PDAP1 PDCD11 PDCD2 PDCD7 PDPK1 PDRG1 PELO PELP1 PES1 PFDN1 PFDN2 PFDN5 PFDN6 PFN1 PGD PGK1 PHAX PHB1 PHB2 PHF5A PI4KA PIP5K1A PISD PKM PKMYT1 PLK1 PLK4 PLRG1 PMF1 PMPCA PMPCB PNN PNO1 PNPT1 POLA1 POLA2 POLD1 POLD2 POLD3 POLE POLE2 POLR1A POLR1B POLR1C POLR1F POLR1H POLR2B POLR2C POLR2D POLR2E POLR2F POLR2G POLR2H POLR2I POLR2K POLR2L POLR3A POLR3B POLR3C POLR3E POLR3F POLR3H POLR3K POLRMT POMP POP1 POP4 POP5 POP7 PPA1 PPAN PPAT PPIA PPIE PPIL2 PPIL4 PPP1CA PPP1CB PPP1R10 PPP1R11 PPP1R12A PPP1R2 PPP1R7 PPP1R8 PPP2CA PPP2R1A PPP2R3C PPP4C PPWD1 PRC1 PREB PRELID1 PRELID3B PRIM1 PRKRA PRMT1 PRMT5 PRP4K PRPF18 PRPF19 PRPF3 PRPF31 PRPF38A PRPF38B PRPF4 PRPF40A PRPF6 PRPF8 PSMA1 PSMA2 PSMA3 PSMA4 PSMA5 PSMA6 PSMA7 PSMB1 PSMB2 PSMB3 PSMB4 PSMB5 PSMB6 PSMB7 PSMC1 PSMC2 PSMC3 PSMC4 PSMC5 PSMC6 PSMD1 PSMD11 PSMD12 PSMD13 PSMD14 PSMD2 PSMD3 PSMD4 PSMD6 PSMD7 PSMD8 PSMG2 PSMG3 PSMG4 PTCD3 PTK2 PTPN11 PTPN23 PTTG1 PUF60 PWP1 PWP2 PYROXD1 QARS1 RAB10 RAB6A RAB7A RABGGTA RABGGTB RAC1 RACGAP1 RACK1 RAD17 RAD21 RAD51 RAD51C RAD51D RAD9A RAE1 RAN RANGAP1 RARS1 RBBP4 RBBP5 RBBP6 RBBP8 RBM14 RBM17 RBM19 RBM22 RBM25 RBM28 RBM39 RBM42 RBM48 RBM8A RBMX RBX1 RCC1 RCL1 REV3L RFC2 RFC3 RFC4 RFC5 RFT1 RGP1 RHEB RHOQ RIC1 RINT1 RIOK1 RIOK2 RMI1 RMP64 RNF113A RNF20 RNF4 RNF8 RNGTT RNMT RNPC3 RNPS1 ROMO1 RPA1 RPA2 RPA3 RPAIN RPAP1 RPAP2 RPAP3 RPF1 RPF2 RPL10A RPL11 RPL12 RPL13 RPL14 RPL17 RPL18 RPL18A RPL19 RPL22 RPL23 RPL24 RPL26 RPL27 RPL27A RPL28 RPL3 RPL30 RPL31 RPL32 RPL35 RPL36 RPL36AL RPL37 RPL37A RPL38 RPL39 RPL4 RPL5 RPL7 RPL7A RPL8 RPL9 RPLP0 RPLP1 RPLP2 RPN1 RPN2 RPP14 RPP21 RPP30 RPP38 RPP40 RPS11 RPS12 RPS13 RPS14 RPS15 RPS15A RPS16 RPS17 RPS18 RPS19 RPS19BP1 RPS20 RPS21 RPS23 RPS24 RPS25 RPS27A RPS28 RPS29 RPS3 RPS3A RPS4X RPS5 RPS6 RPS7 RPS8 RPS9 RPTOR RRAGA RRAGC RRM1 RRM2 RRP1 RRP12 RRP15 RRP9 RRS1 RSL1D1 RSL24D1 RTF1 RTF2 RUVBL1 RUVBL2 SACM1L SAE1 SAP18 SAP30BP SARS1 SART1 SART3 SASS6 SBDS SBNO1 SCAP SCD SCFD1 SDAD1 SDE2 SDHC SEC13 SEC61A1 SEC61G SEC63 SEH1L SEM1 SENP6 SETD1A SF1 SF3A1 SF3A2 SF3A3 SF3B1 SF3B2 SF3B3 SF3B4 SF3B5 SF3B6 SFPQ SFSWAP SGO1 SHC1 SHQ1 SIN3A SKA1 SKA2 SKA3 SKIC8 SKP1 SKP2 SLBP SLC2A1 SLC35B1 SLC39A7 SLC7A6OS SLU7 SMARCA5 SMARCB1 SMARCE1 SMC1A SMC2 SMC3 SMC4 SMC5 SMC6 SMG5 SMG6 SMNDC1 SMU1 SNAP23 SNAPC1 SNAPC2 SNAPC3 SNAPC4 SNAPC5 SNF8 SNRNP200 SNRNP25 SNRNP27 SNRNP35 SNRNP40 SNRNP70 SNRPA1 SNRPB SNRPB2 SNRPC SNRPD1 SNRPD2 SNRPE SNRPF SNRPG SNU13 SNUPN SNW1 SOD1 SON SPATA31A6 SPC24 SPC25 SPCS2 SPCS3 SPDL1 SPDYE1 SPOUT1 SPRTN SPTLC1 SRBD1 SRCAP SRFBP1 SRP14 SRP19 SRP54 SRP68 SRP72 SRP9 SRPRA SRPRB SRRM1 SRRT SRSF1 SRSF10 SRSF11 SRSF2 SRSF3 SRSF6 SRSF7 SS18L2 SSB SSRP1 SSU72 STAMBP STIL STRAP STX18 STX4 STX5 STXBP3 SUDS3 SUGP1 SUGT1 SUPT16H SUPT5H SUPT6H SUPV3L1 SURF6 SYF2 SYMPK SYS1 TACC3 TAF1 TAF10 TAF12 TAF1A TAF1B TAF1C TAF1D TAF2 TAF5 TAF6 TAF7 TANGO6 TARDBP TARS1 TBCA TBCB TBCC TBCD TBCE TBL1XR1 TBL3 TBP TCOF1 TCP1 TERF2 TEX10 TFAM TFDP1 TFIP11 TFRC TGS1 THAP1 THG1L THOC1 THOC2 THOC3 THOC5 THOC7 TICRR TIMELESS TIMM10 TIMM23 TIMM9 TINF2 TIPIN TLK2 TM2D2 TMA16 TMED10 TMEM183A TMEM258 TMSB10 TNPO3 TOE1 TOMM22 TOMM40 TONSL TOP1 TOP2A TOP3A TOPBP1 TP53RK TPI1 TPR TPRKB TPT1 TPX2 TRAF2 TRAPPC1 TRAPPC11 TRAPPC3 TRAPPC4 TRAPPC5 TRAPPC8 TRIAP1 TRMT112 TRMT5 TRNT1 TRRAP TSEN54 TSG101 TSLIG1 TSR1 TSR2 TTC1 TTC27 TTF1 TTF2 TTI1 TTI2 TTK TUBA1B TUBA1C TUBB TUBG1 TUBGCP2 TUBGCP3 TUBGCP4 TUBGCP5 TUBGCP6 TUT1 TWF1 TXN TXNL4A TXNL4B U2AF1 U2AF2 U2SURP UBA1 UBA2 UBA3 UBA52 UBAP1 UBE2C UBE2D3 UBE2H UBE2I UBE2L3 UBE2M UBE2N UBE2S UBL5 UBQLN4 UBR4 UBTF UFD1 UPF1 UPF2 URB1 URB2 URI1 URM1 USP10 USP36 USP37 USP39 USP5 USP7 USP8 USPL1 UTP11 UTP15 UTP18 UTP20 UTP23 UTP25 UTP3 UTP4 UTP6 UXT VARS1 VBP1 VCP VDAC1 VHL VIRMA VMA22 VMP1 VPS13D VPS18 VPS25 VPS28 VPS37A WARS1 WASHC2C WBP11 WDHD1 WDR12 WDR18 WDR25 WDR26 WDR3 WDR33 WDR43 WDR46 WDR5 WDR55 WDR7 WDR73 WDR74 WDR75 WDR77 WDR82 WEE1 WNK1 WTAP XAB2 XPO1 XPO5 XPOT XRCC3 XRCC5 XRCC6 XRN1 XRN2 YAE1 YAP1 YARS1 YARS2 YBX1 YEATS4 YJU2 YJU2B YKT6 YPEL5 YRDC YTHDC1 YY1 ZBTB11 ZBTB17 ZBTB35 ZC3H8 ZCCHC9 ZCRB1 ZFC3H1 ZFP36L1 ZMAT2 ZMAT5 ZNF207 ZNF407 ZNF492 ZNF574 ZNF830 ZNG1B ZNHIT2 ZNHIT3 ZNHIT6 ZPR1 ZRSR2
Column: 41698_2026_1509_MOESM9_ESM.xlsx-Essential_in_all_or_all_but_1-Unnamed_2

Paper: PMC13518800 (part 1 of 2)
